Gene lists read by software from the paper's tables and supplementary files (Rummagene). Names were converted to human gene symbols, whatever the organism studied; row order is not kept.

Genes (47): CCT4 PLCG1 PTGR3 KIF2A STUB1 CPT1A CTPS1 STOML2 DAAM2 DNAJA3 SOCS3 XIRP2 PDLIM5 DHRS3 KIF11 ERLIN2 GM2A CORO1B SLC27A4 RNF114 BAG2 NQO1 RNF149 DNAJC7 AKR1B1 CANX DARS2 RANGAP1 RNF130 SPTLC1 SDCBP CCDC124 DNAJB6 MAP7D3 RDH10 TECR TMEM33 SUCLG1 PLXNB2 HSP90AA1 DNAJA2 AKR7A2 RNF128 TRIM22 ACSL3 KIF2C KARS1
Column: 41392_2021_855_MOESM1_ESM.docx-0-Gene_Symbol
Caption: but the other three PDGF ligands did not show such prognostic significance (Supplementary Fig. **S1a**)  SUPPLEMENTAL MATERIAL

Genes (44): CSNK1A1 SERPINE2 ERBB3 CSK CSNK1D EPHB3 AXL FYN STX6 C1QBP TIMP3 SLC26A2 PIK3CA CST1 LMAN1 CS PDGFRA SLC12A2 TGFBR2 PRKACB ADK ATP6AP1 ETFB DDR2 SHMT2 STX4 PIK3R1 FKBP8 PIK3R3 EMD ABCA13 MET ACVR1B BMPR2 STX10 BNIP3 JAK1 PIK3R2 ACAT1 STXBP3 SLC20A1 SLC30A1 EPHA2 VDAC3
Column: 41392_2021_855_MOESM1_ESM.docx-0-Gene_Symbol_1
Caption: but the other three PDGF ligands did not show such prognostic significance (Supplementary Fig. **S1a**)  SUPPLEMENTAL MATERIAL

Genes (46): PSMD1 ARRDC3 NDFIP2 RPN2 PSMD3 FAF2 PMEPA1 RRM1 STX12 ARHGDIA ITCH ITGB1 GNAI2 NDFIP1 RRAS2 TMEM59 SYT11 SKP1 PSMC4 PCDHGC3 UBB VAMP7 HGS EIF5 ADGRE5 GRB2 DSG2 SNX27 WDFY1 GPRC5A FLOT1 LRP12 UBXN1 THBS1 SNX17 RHOA TFRC CD44 RAB9A H1-5 CSDE1 PCDH1 USP8 PSMD11 ITM2B LRP10
Column: 41392_2021_855_MOESM1_ESM.docx-0-Gene_Symbol_2
Caption: but the other three PDGF ligands did not show such prognostic significance (Supplementary Fig. **S1a**)  SUPPLEMENTAL MATERIAL

Genes (43): NIBAN1 PON2 PSMB5 TPMT CRIP2 PSMA1 ODR4 NOTCH2 CNDP2 NUDCD1 PGM3 UGDH PSMB6 IGLL5 ITM2C PSMA7 GALE LIMS1 IFIT5 VCP KPRP PSMB4 PPP1CA PABPC3 CTSB GANAB GPX1 PGAM5 TNFRSF1A TNFRSF10B PTPN11 TMCC1 PSMA2 GNB2 TIPRL KRT72 KIRREL1 GRB10 SEPTIN8 CD320 NUCKS1 PPM1B BROX
Column: 41392_2021_855_MOESM1_ESM.docx-0-Gene_Symbol_3
Caption: but the other three PDGF ligands did not show such prognostic significance (Supplementary Fig. **S1a**)  SUPPLEMENTAL MATERIAL

Genes (46): PBX1 HMGA2 INSM1 ETV4 TEAD4 BCL3 OLIG2 ID2 ASCL1 SMAD3 ZHX2 APBB1 IRF6 ZEB2 ELF4 GATA6 PML ZBED2 MYT1 SATB1 GRHL2 MXI1 YAP1 PAWR ERBB2 ELK3 ELF3 PHF10 TEAD3 VDR ASH2L HDAC1 KLF5 ARNT2 VAX2 ZEB1 TGIF1 KANK2 FHL2 SOX10 MEF2C HEY2 PITX1 MDFIC NPAS2 DPF1
Column: 41392_2021_855_MOESM1_ESM.docx-1-Gene
Caption: but the other three PDGF ligands did not show such prognostic significance (Supplementary Fig. **S1a**)  SUPPLEMENTAL MATERIAL

Genes (45): ZHX2 HMGA2 FHL2 ELF4 MEF2C ARNT2 PITX1 NPAS2 BCL3 GATA6 SATB1 KLF5 ID2 YAP1 MYT1 HDAC1 ASCL1 ZEB1 PML IRF6 ETV4 ZEB2 VAX2 TEAD4 TEAD3 DPF1 SMAD3 VDR KANK2 PAWR GRHL2 ASH2L TGIF1 PBX1 SOX10 MDFIC APBB1 ERBB2 INSM1 ELK3 OLIG2 HEY2 ELF3 PHF10 MXI1
Column: 41392_2021_855_MOESM1_ESM.docx-3-Parameter
Caption: but the other three PDGF ligands did not show such prognostic significance (Supplementary Fig. **S1a**)  SUPPLEMENTAL MATERIAL

Genes (150): TGFB2 RPH3AL IQGAP2 ATP13A1 KDELR1 TNFSF10 LAMC1 COL3A1 MEGF8 FZD4 ABCB1 FZD2 COL4A1 LAMA4 DPP4 CLPTM1 COL4A2 OSMR ACVR1 GALNT2 LRP1 GAA COL6A3 SLC12A2 SERPINE1 VCAM1 PCOLCE SLC17A5 JAG1 F3 ENG LAMB1 TMEM14A PLXNA3 NEO1 LAMB2 SOAT1 CA12 TIMP1 E2F2 VLDLR FBLN1 EMP1 CDH11 HGSNAT CHI3L1 SLC4A3 CRISPLD2 PLOD1 PLAUR TNFAIP3 MAGEB2 MAGEA1 PXDN VCAN TIE1 COL5A2 ECM1 TMEM115 NID1 STC1 MMP2 NCSTN MRC2 CDH6 POSTN COL1A1 SDF4 LTBP3 TNC MLC1 ICAM1 PLAT VEGFA TTC28 SLC2A3 KRT81 CHL1 RAB3B SLC2A10 ANPEP DPY19L4 PDGFRB MX2 EMILIN1 PDGFRL FGFR1 AKR1C3 COL9A2 FBN1 COL6A2 IGFBP2 FN1 LTBP2 NRP1 SRPX2 TCN2 TM9SF4 ADAMTS1 HRH1 SLC27A3 P4HA2 COL5A1 QSOX1 PLA2G1B STT3A ZNF606 TGFBI THBS3 LTBP1 SEZ6L2 PDIA4 NUCB1 MCAM CCN2 FZD7 MAN2B1 PLAU MFGE8 ITGA5 CLCC1 PTX3 SRPX TCIM ADAMTS3 LAMA5 FGF13 HOXD10 EGFR BMP1 RHBDF1 SLC5A6 SLC26A2 MRPL41 MXRA8 TSPAN4 TMEM45A SERPINH1 FKBP10 COL1A2 NOTCH1 PTGS1 AASS DCHS1 SCG2 ATP10D TFPI EDNRA BGN FZD6
Column: 41392_2021_855_MOESM1_ESM.docx-4-Gene_Symbol
Caption: but the other three PDGF ligands did not show such prognostic significance (Supplementary Fig. **S1a**)  SUPPLEMENTAL MATERIAL

Paper: PMC8807725
